Paper: PMC3741956
Source: Rummagene, which extracts columns of genes from supplementary tables. Genes are given as human symbols even where the study used another organism, and not in the table's order.

Column: BMRI2013-254954.nxml--Abbreviation
Caption: has been identified. While there are many genes associated with LOAD, ten different loci (**Table 1**)  Late-onset Alzheimer's disease associated genes/variantsAPOEBIN1CLUABCA7CR1PICALMMS4A6ACD33MS4A4ECD2AP
Genes (10): CD33, MS4A6A, CD2AP, CLU, MS4A4E, PICALM, CR1, APOE, ABCA7, BIN1
